Paper: PMC2846890
Gene lists read by software from the paper's tables and supplementary files (Rummagene). Names were converted to human gene symbols, whatever the organism studied; row order is not kept.

Column: 1476-4598-9-62.nxml--Gene_symbol
Caption: remodeling. Analysis of two independent A549 cell clones stably transfected with MFSD2A showed that 4**1**  List of extracellular matrix genes >3-fold downregulated by MFSD2A over-expression in stable-transfected A549 cellsADAMTS1CDH1COL11A1COL12A1COL4A2COL5A1COL6A1COL7A1CTGFCTNND1FN1ICAM1ITGA2ITGA7LAMB3MMP1MMP10MMP14MMP15SELLSPARCTGFBITHBS1THBS3TIMP3
Genes (25): ADAMTS1, CCN2, CDH1, COL11A1, COL12A1, COL4A2, COL5A1, COL6A1, COL7A1, CTNND1, FN1, ICAM1, ITGA2, ITGA7, LAMB3, MMP1, MMP10, MMP14, MMP15, SELL, SPARC, TGFBI, THBS1, THBS3, TIMP3

Column: 1476-4598-9-62-S2.DOC-0-Additional_file_2_List_of_genes_differentially_expressed_between_MFSD2A-_and_vector-transfected_NCI-H520_cells_P_0_001_FDR_0_03
Caption: Class comparison analysis of the expression profile of lung tumor cells transiently transfected with MFSD**2**  Additional file 2List of genes differentially expressed between MFSD2A- and vector-transfected NCI-H520 cells. The gene expression profile of NSCLC line NCI-H520 transiently transfected cells (4 replicas) was analyzed using the Human-8 v3 Expression BeadChips (Illumina Inc., San Diego, CA). The data set was normalized using a cubic spline algorithm, with BeadStudio Version 3 software. A P-value < 0.05 was set as a cutoff to filter reliably detected genes  Click here for file
Genes (422): AARS1, ABHD14A, ADM2, AFAP1L2, AGO2, AGPAT4, AHR, AK3, AKAP17A, AKR1B10, AKT1, ALDH1L1, ALMS1, ANG, ANLN, ANXA5, AP4B1, APBB3, ARCN1, ARFGAP2, ARHGEF2, ARL4C, ASB3, ASNS, ASPM, ASS1, ATF3, ATG101, ATG3, ATP11C, AUNIP, AURKA, AURKB, BCAP31, BCLAF3, BEX1, BEX2, BEX4, BEX5, BHLHE22, BHLHE40, BMAL1, BRF2, BRSK1, BUB1, C18orf54, C1orf115, C9orf85, CALCB, CALML5, CALR, CARS1, CBLB, CBX4, CBX8, CD59, CD63, CDIN1, CDK2, CDK2AP2, CEBPB, CENATAC, CEP152, CEP55, CERS5, CERS6, CHAC1, CHST1, CKMT1A, CKMT1B, CLCN6, CLIP3, CLK3, COL9A3, COMMD1, COQ10A, COQ8A, COX14, CPVL, CRB3, CRELD1, CRELD2, CSNK1A1, CSRNP1, CYYR1, DARS1, DCTN2, DCTN5, DDIT3, DDIT4, DERL2, DHRS9, DIXDC1, DKK2, DLGAP5, DNAJB2, DNAJB9, DNASE2, DNM3, DPM2, DSG2, DTL, DUSP16, EDEM2, EDF1, EEIG2, EFHD2, EFNA1, EID1, ELF4, ELMO3, EMC9, ENTPD4, ETV3, EVI5L, EXOC5, FAAP100, FAM110B, FBXL20, FBXO32, FHOD1, FICD, FKBP11, FLII, FOXJ2, FRG1, FRMD6, FZD4, GABARAPL1, GABRG2, GADD45B, GADD45G, GALK2, GALR2, GDF15, GEMIN4, GFPT1, GMPPA, GOLGB1, GPAA1, GPER1, GSDMA, GSS, GSTP1, H1-0, H1-2, H2AC6, H2AZ2, H2BC18, H4C14, H4C8, HAUS4, HAX1, HECTD3, HELZ2, HERPUD1, HEY1, HID1, HINT2, HMGB1, HMGXB4, HNRNPDL, HRK, HS6ST2, HSD17B10, HSPA5, ICA1, ICAM3, IFI35, IFI6, IFITM2, IL23A, IMPDH2, INHBE, IRF1, IRF7, IRF9, ISG20, ISL2, JMY, JRK, JSRP1, KATNBL1, KCNG1, KDM5B, KIF15, KITLG, KLF10, KLF11, KLF2, KLF5, KLF6, KLHL22, KNTC1, LAMP3, LARP6, LCMT2, LDB2, LHX2, LIME1, LIN37, LONRF3, LPXN, LY6E, MANF, MAP3K7CL, MAX, MCEE, MDK, ME2, MED8, MEF2A, METTL9, MIMS2, MKX, MMD, MPZL2, MRPL20, MRPL22, MRPL23, MRPS27, MRTFB, MTAP, MX1, MYG1, NANS, NCSTN, NDC1, NDEL1, NDUFS1, NIBAN1, NIN, NIP7, NME7, NMT1, NOL3, NRIP1, NTF3, NUCB2, NUDT22, NUDT6, NUPR1, ODAD4, OLIG2, OSBP, OSER1, OVGP1, PABIR2, PARL, PARP8, PARVB, PCDH17, PCGF5, PCK2, PCNX1, PDSS1, PECR, PFAS, PGM2, PGM3, PIEZO1, PLEKHF1, PLEKHH3, PLGLB1, PLK4, PLSCR1, PLXNA1, PM20D2, PMAIP1, PNPLA8, PODXL2, POGZ, POU4F1, PPAN, PPAT, PPIB, PPL, PPM1M, PPP1R15A, PPP1R3D, PPP3CC, PSMC5, PSPC1, PSPH, PTGFRN, PUSL1, QKI, RAB24, RAB29, RABGGTA, RANGAP1, RAP1A, RASSF1, RBM12B, RELB, RETNLB, RFX3, RHOQ, RNF113A, RNF148, RNH1, RPL14, RRBP1, RUSF1, RWDD2A, RYR1, S100P, SACK1D, SACK1F, SACS, SCG2, SCML2, SCYL1, SDF2L1, SEC11C, SEC24D, SELENOK, SELENOM, SELENOS, SERPINB7, SETD1A, SH2B1, SH3GL1, SHOC1, SIL1, SIN3A, SIRT4, SLC1A4, SLC22A23, SLC25A22, SLC25A25, SLC3A2, SLC6A15, SLC6A9, SLC7A11, SLC9D1, SLX9, SMC2, SNIP1, SNX15, SPSB3, SQSTM1, SSBP2, STAG3, STC2, STK33, STK40, STMN4, STX5, STXBP6, SWT1, SYT11, TAF6L, TAP2, TARDBP, TCTA, TES, TICAM2, TICRR, TIPARP, TIPE1, TKT, TMEFF2, TMEM11, TMEM125, TMEM178A, TMEM64, TMEM94, TMF1, TNFAIP3, TOM1, TRAPPC2B, TRIB3, TRIM11, TRIM5, TRMT1, TTK, TUBB3, TUT1, TXNDC11, TXNIP, UHMK1, ULBP1, VCX3B, VGLL3, WARS1, WDR19, WDR45, WDR74, WDSUB1, WIPI1, XBP1, YARS1, YIF1B, YPEL5, YY1AP1, ZCCHC8, ZFAND2A, ZFP69B, ZHX2, ZNF143, ZNF16, ZNF222, ZNF224, ZNF225, ZNF274, ZNF331, ZNF34, ZNF341, ZNF419, ZNF433, ZNF467, ZNF502, ZNF555, ZNF621, ZNF622, ZNF627, ZNHIT1, ZRSR2, ZSCAN29, ZSWIM3, ZYX
